Source: Rummagene, which extracts columns of genes from supplementary tables. Genes are given as human symbols even where the study used another organism, and not in the table's order.

Genes (11): PDPK1, ANGEL2, KMT2B, PSD4, CRAMP1, TALDO1, ALYREF, ALG3, TIA1, PSMG1, PRP4K
Column: fonc-09-00629.nxml--Gene_A
Caption: voting rule (see section Materials and Methods). The 12 gene pairs, denoted as 12-GPS (**Table 2**)  The 12-GPS prognostic signatureBAIAP2EMP1TSPAN7DDX10SLC7A11UTP6PSMD11ALG3ANGPT1POPDC3PSMG1

Genes (11): EMP1, ANGPT1, UTP6, POPDC3, DDX10, ALG3, PSMD11, SLC7A11, TSPAN7, BAIAP2, PSMG1
Column: fonc-09-00629.nxml--Gene_B
Caption: voting rule (see section Materials and Methods). The 12 gene pairs, denoted as 12-GPS (**Table 2**)  The 12-GPS prognostic signatureBAIAP2EMP1TSPAN7DDX10SLC7A11UTP6PSMD11ALG3ANGPT1POPDC3PSMG1

Paper: PMC6635465
